Paper: PMC12764803
Source: Rummagene, which extracts columns of genes from supplementary tables. Genes are given as human symbols even where the study used another organism, and not in the table's order.

Column: 41416_2025_3179_MOESM2_ESM.pdf-0-CCL5
Genes (8): CCR5, CD3D, CD4, CD74, CD2, CD27, CD8A, CD3E

Column: 41416_2025_3179_MOESM2_ESM.pdf-1-HLA-DQA1
Genes (20): TAGAP, TIGIT, PRF1, STAT1, HLA-E, PDCD1LG2, SH3PXD2A, HLA-DRB1, IFNG, NKG7, HLA-DRA, IL2RB, ACTA2, COL4A1, IDO1, TBX21, LAG3, PSMB10, PTPRC, IL2RG

Column: 41416_2025_3179_MOESM2_ESM.pdf-2-Gene
Genes (7): CXCL13, GZMK, GZMB, CXCR6, GZMA, EOMES, CXCL9
